Paper: PMC5148656
Source: Rummagene, which extracts columns of genes from supplementary tables. Genes are given as human symbols even where the study used another organism, and not in the table's order.

Column: v1.xml-TABLE_1-Clock_Gene
Genes (5): PER3 CRY1 CRY2 PER2 PER1
